Paper: PMC5167417
Gene lists read by software from the paper's tables and supplementary files (Rummagene). Names were converted to human gene symbols, whatever the organism studied; row order is not kept.

Column: pone.0168699.s004.xlsx-RL_XP2-Unnamed_0; pone.0168699.s003.xlsx-Recognition_XP2-Unnamed_0
Caption: Response latency data for Experiment 2.The rows in orange correspond to the participants with outlier RL and the row in yellow corresponds to the participant with outlier recognition performance, as described in the manuscript (VNI = verbal no-interference item; VRI = verbal rhythmic interference item; VNO = verbal no-interference order; VRO = verbal rhythmic interference order; MNI = musical no-interference item; MRI = musical rhythmic interference item; MNO = musical no-interference order; MRO = musical rhythmic interference order).(XLSX)  Click here for additional data file
Genes (18): FAU PSMD1 RPS13 RPS15 RPS16 RPS17 RPS18 RPS19 RPS20 RPS21 RPS23 RPS24 RPS25 RPS26 RPS27 RPS28 RPS29 RPS5

Column: pone.0168699.s001.xlsx-Recognition_XP1-Unnamed_0; pone.0168699.s002.xlsx-RL_XP1-Unnamed_0
Caption: Recognition accuracy data for Experiment 1.The row in yellow corresponds to the participant with outlier recognition performance, as described in the manuscript (VNI = verbal no-interference item; VAI = verbal articulatory suppression item; VRI = verbal rhythmic interference item; VNO = verbal no-interference order; VAO = verbal articulatory suppression order; VRO = verbal rhythmic interference order; MNI = musical no-interference item; MAI = musical articulatory suppression item; MRI = musical rhythmic interference item; MNO = musical no-interference order; MAO = musical articulatory suppression order; MRO = musical rhythmic interference order).(XLSX)  Click here for additional data file
Genes (19): FAU HTR1E PSMD1 RPS13 RPS15 RPS16 RPS17 RPS18 RPS19 RPS20 RPS21 RPS23 RPS24 RPS25 RPS26 RPS27 RPS28 RPS29 RPS5
